Paper: PMC7642421 (part 2 of 2)
Source: Rummagene, which extracts columns of genes from supplementary tables. Genes are given as human symbols even where the study used another organism, and not in the table's order.

Column: 42003_2020_1359_MOESM4_ESM.xlsx-DE_analysis_-_low_expressed-MUCI1-ST_vs_MCSF_FDR_0_01_Abs_Fold_Change_2_Low_expressed_10TPM_in_80_sample_removed
Caption: As MUC**1**  Supplementary Data 1
Genes (2074): A2M, A4GALT, ABCA6, ABCA9, ABCC5, ABCC6, ABCG2, ABHD14A, ABHD5, ABHD6, ABI3, ABLIM3, ABRACL, ABTB3, ACACA, ACCS, ACE, ACO1, ACOT7, ACSL1, ACSM5, ACSS2, ACTMAP, ACVR1, ACVR1B, ADAM28, ADAMTS14, ADAMTS15, ADAMTS6, ADAMTSL4, ADAP1, ADAP2, ADAT3, ADCK5, ADGRD1, ADGRE3, ADGRG6, ADHFE1, ADO, ADORA1, ADORA2A, ADORA2B, ADORA3, ADPRM, ADRA2B, ADSS1, ADTRP, AFAP1L1, AFDN, AFF3, AGA, AGO2, AHCYL1, AHRR, AIF1, AIG1, AJM1, AK4, AK8, AKR1B1, AKR1C1, AKT3, ALAD, ALAS1, ALDH1A1, ALDH1A2, ALDH2, ALDH5A1, ALDOC, ALG14, ALK, ALKBH8, ALOX5, ALPK3, ALS2CL, AMDHD1, AMDHD2, AMMECR1, AMZ1, ANGPT4, ANK1, ANKEF1, ANKH, ANKLE1, ANKRD13B, ANKRD22, ANKRD24, ANKRD29, ANKRD35, ANKRD36, ANKRD6, ANLN, ANO5, ANPEP, ANXA1, ANXA6, AOC1, AOC2, AP1B1, AP2A2, AP5S1, APAF1, APBB2, APOBEC3A, APOBR, APOD, APP, APPL2, AQP3, ARF4, ARFGAP3, ARHGAP15, ARHGAP25, ARHGAP26, ARHGAP27, ARHGAP29, ARHGAP4, ARHGAP9, ARHGEF10, ARHGEF16, ARHGEF40, ARHGEF6, ARID3B, ARL4A, ARL4C, ARL4D, ARMC6, ARMC9, ARMCX4, ARMCX5-GPRASP2, ARPIN, ARSA, ARSD, ARVCF, ASAP1, ASAP2, ASGR1, ASGR2, ASIC3, ASPM, ATAD2, ATF5, ATF7IP2, ATP10A, ATP13A3, ATP1A1, ATP1B2, ATP2A1, ATP5F1B, ATP6V1H, ATP7A, ATP8B1, ATP8B4, ATP9A, AURKA, AURKB, AXL, AZIN1, AZU1, B3GLCT, B3GNT7, B3GNT8, BACE1, BACH1, BAG3, BAMBI, BATF, BAZ2A, BBC3, BCAT1, BCL11A, BCL2, BCL2L11, BCL3, BCL6, BCL7A, BCL9L, BCLAF3, BCR, BHLHE40, BHLHE41, BICDL1, BIN2, BIRC5, BIRC7, BLNK, BMAL2, BMP1, BMP6, BNC2, BNIP3, BORCS7, BPHL, BPI, BRD3OS, BST1, BTBD19, BTG3, BUB1, BUB1B, BZW2, C10orf105, C11orf21, C12orf57, C1QB, C1QTNF12, C1R, C1RL, C1S, C1orf115, C1orf122, C1orf162, C1orf56, C2, C3orf62, C4orf36, C5AR2, C6orf136, CA12, CABLES1, CABP4, CACNA1G, CACNA2D3, CADM1, CALHM1, CALM2, CAMK1, CAMK1D, CAMLG, CAMP, CAMSAP1, CARD19, CARMIL3, CASD1, CASKIN2, CASP1, CASZ1, CAVIN1, CC2D2A, CCDC102B, CCDC117, CCDC149, CCDC159, CCDC17, CCDC191, CCDC28B, CCDC71, CCDC85C, CCDC88B, CCDC93, CCDC9B, CCL1, CCL18, CCL2, CCL24, CCL28, CCL3, CCL5, CCL8, CCM2L, CCNA2, CCNB1, CCNB1IP1, CCNB2, CCND1, CCNYL1, CCR7, CCSER1, CCT8, CD101, CD163, CD163L1, CD180, CD1A, CD200R1, CD22, CD244, CD274, CD28, CD300A, CD300C, CD300LF, CD302, CD320, CD36, CD4, CD40, CD44, CD52, CD55, CD58, CD72, CD93, CDC14A, CDC20, CDCA2, CDCA5, CDCA8, CDCP1, CDH23, CDK1, CDKN2A, CDKN2B, CDKN2D, CDKN3, CDT1, CDYL2, CEBPB, CEBPE, CECR2, CELF1, CELF2, CELF6, CELSR3, CEMIP, CENPA, CENPF, CENPH, CENPN, CEP131, CEP170B, CEP55, CEP78, CEP85L, CFAP44, CFAP45, CFAP68, CFB, CFD, CFL2, CHEK1, CHIC1, CHMP6, CHN2, CHP1, CHPF, CHPF2, CHRFAM7A, CHRNE, CHST10, CHST13, CHST3, CHST7, CIAO3, CIDEB, CIITA, CIMAP1B, CIROZ, CISH, CIT, CKAP2L, CKS1B, CKS2, CLCF1, CLCN4, CLDN12, CLDN14, CLEC10A, CLEC1A, CLEC3B, CLEC4D, CLEC4E, CLEC6A, CLIP2, CLK1, CLK4, CLMB, CLMN, CLN6, CLPB, CLSTN1, CLSTN3, CLUH, CMAS, CMBL, CMC2, CMKLR1, CMPK2, CNBP, CNOT12, CNPY4, CNTLN, COL11A2, COL1A1, COL22A1, COL23A1, COL24A1, COL7A1, COL9A2, COLEC12, COLGALT2, COLQ, COPS2, COQ10B, CORO1A, COX10, COX5A, COX7B, COXFA4L3, CP, CPAMD8, CPE, CPLANE1, CPNE6, CPNE9, CPVL, CR1, CRACDL, CRACR2B, CREB5, CREM, CRIM1, CRIP2, CROCC, CROCC2, CRY1, CRYBB1, CS, CSF1, CSF3R, CSNK2A1, CSNK2A3, CSPG4, CSRP2, CST6, CSTPP1, CTH, CTNNAL1, CTSD, CTSF, CTSV, CTTN, CTTNBP2, CUEDC1, CUX2, CXCL1, CXCL10, CXCL12, CXCL3, CXCL5, CXCL8, CYB561A3, CYB5R2, CYB5R5, CYCS, CYP19A1, CYP1B1, CYP20A1, CYP27B1, CYP3A5, CYRIA, CYSLTR1, CYTIP, CYTL1, DAB2IP, DAPP1, DBF4, DBNDD1, DCBLD1, DCST2, DCUN1D3, DDI2, DDIAS, DDIT4L, DDX21, DDX43, DDX60L, DEF6, DENND11, DENND2B, DENND5A, DENND6B, DEPDC1, DEPP1, DEPTOR, DESI1, DET1, DGKG, DGKH, DHCR24, DHCR7, DHFR, DHODH, DHPS, DHRS1, DHRS11, DHRS12, DHRS9, DHX57, DIP2C, DIRAS2, DISC1, DLGAP5, DMD, DNAJB2, DNAJB5, DNAJB9, DNAJC18, DNAJC25, DNAJC3, DNAJC5B, DNASE1, DNASE1L3, DNASE2, DNASE2B, DNHD1, DNMBP, DNPH1, DOC2A, DOCK10, DOK2, DOLK, DONSON, DPEP2, DPF3, DPH5, DPH6, DPY19L1, DPYSL3, DRC10, DRC4, DRD4, DTL, DTNA, DTX1, DTX2, DTX3L, DUSP5, DUSP6, DUSP8, DYRK3, DYSF, EAF1, EBP, ECE1, ECSCR, ECSIT, EDN1, EDNRB, EEF1A1, EEF1B2, EEF2, EEIG2, EFL1, EFNA1, EFNA4, EGFL7, EGLN3, EGR2, EHD3, EIF1B, EIF2A, EIF2AK2, EIF3K, EIF3L, EIF3M, EIF5A2, ELL2, ELMO1, ELOVL5, ELOVL6, ELOVL7, EMB, EMP2, ENC1, ENOSF1, ENPP4, ENTHD1, ENTPD1, ENTPD6, ENTPD7, ENTR1, EPB41L1, EPDR1, EPHB2, EPHB6, EPN2, EPOP, EPS8, EPSTI1, EREG, ERRFI1, ERV3-1, ETHE1, ETNK2, ETS2, ETV5, EVI5L, EXO5, EXTL2, EYA3, F13A1, F2RL3, F3, F5, F8, FAAH, FABP3, FABP4, FABP5, FAIM2, FAM117A, FAM124A, FAM131B, FAM135B, FAM13A, FAM13B, FAM228B, FAM81A, FAM89B, FANCC, FANCL, FARP1, FASN, FBL, FBLIM1, FBLN5, FBP1, FBXL16, FBXL17, FBXO10, FBXO24, FBXO32, FCGBP, FCGR2C, FCGRT, FCMR, FCRLB, FDFT1, FDPS, FER, FFAR4, FGD2, FGFRL1, FGGY, FGL2, FH, FHL1, FKBP9, FKRP, FLRT2, FMN1, FN3K, FN3KRP, FNTB, FOLR2, FOSL2, FOXK1, FOXK2, FOXRED2, FPR3, FRMD3, FRMD4B, FRMD6, FRRS1, FUCA1, FXYD2, FYB1, FZD1, FZD2, FZD4, FZD7, G0S2, GADD45A, GADD45G, GALNT1, GALNT10, GALNT14, GALNT4, GALNT6, GAMT, GAN, GAPT, GARNL3, GAS6, GAS7, GATA2, GATA3, GATM, GBP5, GCLC, GCNT1, GCOM1, GCSAM, GDAP1, GDF11, GEM, GFOD1, GFPT1, GFPT2, GGACT, GGTA1, GIMAP1, GIMAP1-GIMAP5, GIMAP4, GIMAP5, GIMAP7, GIMAP8, GIPC3, GIPR, GK, GK3, GLB1L, GLB1L2, GLI3, GLIPR1, GLIS2, GLIS3, GLMP, GNE, GNG2, GNG7, GNGT2, GOLGA2, GOLGA6L4, GOLGA6L9, GOLGA7B, GOLGA8H, GOLM1, GOT1, GPAT2, GPAT3, GPCPD1, GPD1, GPLD1, GPNMB, GPR132, GPR146, GPR150, GPR157, GPR160, GPR34, GPR35, GPR82, GPRASP1, GPRC5B, GPRIN1, GPX3, GRAMD1A, GRAMD4, GRAP, GRB10, GREB1, GREM1, GRHL1, GRIN3A, GRIN3B, GRIP1, GRIP2, GRPR, GSDMA, GSPT2, GTF2A1, GTF2IRD2B, GUCY1B1, GXYLT1, GXYLT2, GZMB, H1-0, H3C6, H6PD, HABP4, HACD4, HAGHL, HAL, HAMP, HAPLN4, HAUS2, HBEGF, HDGFL3, HEATR3, HEBP2, HECTD2, HELB, HELZ2, HERC6, HES1, HEXA, HEYL, HFE, HGF, HGSNAT, HHEX, HIF1A, HIP1, HIVEP2, HIVEP3, HJURP, HLA-DMA, HLA-DMB, HMGA1, HMGA2, HMGCR, HMGCS1, HMMR, HMOX1, HOMER1, HOPX, HPGDS, HPS1, HPSE, HS3ST1, HS3ST2, HS3ST3A1, HS3ST3B1, HS6ST1, HSD11B1, HSD17B14, HSD17B6, HSD17B7, HSH2D, HSPA2, HTR2B, HTR7, HYI, HYPK, ICAM1, ID2, IDI1, IDNK, IDO1, IFI27, IFI35, IFI44, IFI44L, IFI6, IFIT1, IFIT2, IFIT3, IFIT5, IFITM1, IFITM10, IFITM2, IFITM3, IFNLR1, IFRD1, IFT54, IFT80, IFT81, IGF1, IGF2BP2, IGF2BP3, IGFBP2, IGFBP4, IGFBP6, IGFLR1, IGSF3, IGSF8, IGSF9, IKBIP, IKZF1, IL12RB1, IL15RA, IL16, IL18BP, IL1A, IL1B, IL1R1, IL1R2, IL23A, IL2RA, IL36G, IL3RA, IL4I1, IL6, IL7, IL7R, IMPDH2, ING1, INHBA, INKA1, INPP4B, INPP5D, INPP5F, INTS10, INTS9, IPCEF1, IQCE, IQCK, IQCN, IQGAP3, IRAG1, IRAK2, IRAK3, IRF1, IRF6, IRF7, IRF9, IRS1, ISG15, ISG20, ITGA1, ITGA11, ITGA2, ITGA3, ITGA4, ITGA5, ITGA9, ITGAD, ITGB3, ITGB5, ITGB8, ITPA, ITPK1, ITPR1, ITPRIPL1, ITSN1, JAG1, JAKMIP3, JDP2, JHY, JMJD6, JPT1, JRK, KARS1, KAZALD1, KBTBD8, KCMF1, KCNAB3, KCND1, KCNH3, KCNJ14, KCNJ2, KCNJ5, KCNMB4, KCNN4, KCNQ1, KCNQ5, KCP, KDELR3, KDM5B, KEL, KGD4, KIAA0930, KIAA1755, KIF14, KIF15, KIF17, KIF18A, KIF18B, KIF20A, KIF23, KIF26B, KIF2C, KIF4A, KIFBP, KIFC1, KLC4, KLF4, KLF5, KLF9, KLHDC7B, KLHL13, KLHL15, KLHL21, KLHL24, KLHL28, KLHL30, KLHL6, KLK1, KLK10, KLK4, KLRK1, KMT5C, KNL1, KPNA2, KRABD3, KRCC1, KREMEN1, KRT18, KRT7, KRT8, KSR1, L1CAM, LACC1, LAMA1, LAMA5, LAMB3, LAMC1, LAMC2, LAMP3, LDAH, LDHB, LDLRAD3, LDLRAD4, LGMN, LIAS, LIF, LIG3, LILRA2, LILRA5, LILRB2, LILRB4, LILRB5, LIMD1, LIMD2, LIMK2, LIN54, LIN7A, LIPA, LIPN, LLGL2, LMO4, LMTK1, LMTK2, LONRF1, LOXL3, LPAR4, LPAR5, LPAR6, LPCAT4, LPL, LPO, LRCH3, LRG1, LRGUK, LRP12, LRP3, LRRC32, LRRC37A3, LRRC4, LRRC45, LRRC61, LRRC63, LRRC75A, LRRC75B, LRRFIP2, LRRK1, LSMEM1, LSP1, LTA4H, LTBP3, LTBP4, LXN, LY6E, LY86, LY9, LYL1, LYNX1, LYRM4, LYSMD1, LZTS3, MACROH2A2, MAD2L1, MADD, MAF, MAFB, MAFK, MAGED2, MALT1, MAML3, MAMLD1, MAN1A2, MAP10, MAP3K12, MAP3K13, MAP3K21, MAP3K7CL, MAP4K1, MAPK12, MARCKS, MARCO, MARVELD1, MAST4, MBNL3, MBOAT1, MC1R, MCEMP1, MCL1, MCTP2, MCUB, MDH2, MDK, MDM4, ME3, MEAK7, MED22, MEF2C, MEFV, MEGF6, MEIKIN, MELK, MEP1A, MERTK, MEST, MET, METTL18, METTL27, MFSD1, MGAT4A, MICA, MICAL2, MICAL3, MICALL2, MICOS10-NBL1, MID2, MIGA2, MIIP, MILR1, MIOS, MKI67, MLPH, MLXIPL, MME, MMP14, MMP17, MMP19, MMP2, MMP25, MMP9, MOB3A, MOB3B, MPEG1, MPHOSPH6, MPP7, MPV17L2, MPZL3, MRC1, MRC2, MRGPRF, MRNIP, MROH6, MRPL2, MRPL4, MRPS30, MRPS6, MRTFB, MS4A4E, MS4A6A, MSANTD3, MSANTD3-TMEFF1, MSC, MSMO1, MT1G, MT1X, MT2A, MTF1, MTFR2, MTHFD1L, MTHFD2, MTNAP1, MTUS1, MVB12B, MX1, MX2, MXD3, MYC, MYH11, MYL9, MYO10, MYO1A, MYO1B, MYO5A, MYO7A, MYOF, MYZAP, MZT1, N4BP2L1, N4BP3, NABP1, NAF1, NAGK, NAGLU, NAIP, NAPEPLD, NAT1, NAV2, NBL1, NBN, NBPF1, NCAPG, NCAPH, NCF1, NCF4, NCK2, NCOA4, NCOA5, NCOR2, NCS1, NDC80, NDN, NDP, NDRG1, NDRG2, NDRG4, NDUFAF4, NDUFAF5, NDUFB5, NDUFS3, NDUFS7, NDUFS8, NEIL3, NEK11, NEK2, NEURL3, NFATC2, NFE2, NFIL3, NFIX, NFKBIZ, NHS, NIBAN1, NID1, NINJ1, NINJ2, NISCH, NLGN2, NLRP12, NLRP2, NMB, NME1-NME2, NMNAT2, NMRK1, NMRK2, NMT2, NOB1, NOL4L, NOPCHAP1, NOTCH3, NPC1, NPL, NPR1, NR1H3, NR4A2, NR4A3, NR6A1, NRBP2, NREP, NRGN, NRIP3, NRSN2, NRXN2, NSMF, NSUN3, NSUN7, NT5DC2, NT5M, NUDT14, NUDT17, NUDT4, NUDT8, NUF2, NUP35, NUP98, NUPR1, NUSAP1, NUTM2D, NXF3, OAS1, OAS2, OAS3, OASL, ODC1, OGG1, OLFML2A, OLFML2B, OLR1, OR6N1, ORM1, ORM2, OSBPL3, OSGIN1, OSGIN2, OSM, OTOA, OTOF, OTUD1, OTUD7B, OTULINL, OXER1, P2RX1, P2RY11, P2RY6, P2RY8, PABPC3, PAFAH1B3, PALD1, PALLD, PAM, PAM16, PANK4, PANX2, PAPSS2, PAQR5, PAQR6, PAQR7, PARP15, PARP6, PARP8, PARP9, PARVG, PATL2, PAXBP1, PBXIP1, PC, PCCA, PCED1B, PCGF2, PCNX2, PCYOX1L, PDCD1LG2, PDCL3, PDE3B, PDE4B, PDE8B, PDGFB, PDGFRB, PDK2, PDLIM1, PDLIM2, PDLIM4, PDP2, PDPN, PDSS1, PDZD7, PDZRN4, PEAK3, PEDS1, PEDS1-UBE2V1, PER1, PERP, PEX11A, PEX11B, PFDN2, PFKM, PGGHG, PHACTR1, PHF13, PHF24, PHF3, PHLDA1, PHLDA2, PHTF2, PHYKPL, PID1, PIF1, PIGM, PIK3C2B, PIK3IP1, PIM1, PIP5K1B, PITPNM2, PIWIL2, PKD2L1, PKIB, PLA2G15, PLA2G2D, PLA2G7, PLAU, PLCB1, PLCD1, PLCG1, PLD4, PLEKHA5, PLEKHA7, PLEKHF1, PLEKHG2, PLEKHG3, PLEKHG5, PLEKHM3, PLIN5, PLK1, PLK3, PLLP, PLOD1, PLPPR3, PLS3, PLXNA2, PLXNC1, PMEPA1, PMF1, PMFBP1, PMVK, PNMA6A, POGLUT3, POLQ, POLR1E, POLR1G, POLR3D, POLR3H, PON2, PPA1, PPAN-P2RY11, PPARGC1A, PPARGC1B, PPBP, PPFIA4, PPFIBP2, PPIC, PPIP5K1, PPM1E, PPM1L, PPP1R15B, PPP1R17, PPP1R21, PPP1R3G, PPP1R9A, PPP2R2B, PPP3CC, PPTC7, PRAG1, PRDM1, PRDM11, PRDM8, PRDX2, PRELID3A, PRELID3B, PRG2, PRKACB, PRKCA, PRKX, PRMT6, PROCR, PRR5-ARHGAP8, PRR5L, PRR7, PRSS23, PSD, PSD2, PSD3, PSD4, PSEN2, PSMA2, PSPH, PTAFR, PTGES, PTGR1, PTK7, PTPDC1, PTPMT1, PTPN1, PTPN12, PTPN18, PTPRF, PTPRN2, PTPRO, PTTG1, PTX3, PUDP, PUS7, PYHIN1, PYROXD2, QPCT, RAB13, RAB21, RAB37, RAB38, RAB39A, RAB3A, RAB3IL1, RAB3IP, RAB40B, RAB42, RAB7B, RAD51B, RAD51D, RAG1, RAI14, RALA, RAMP1, RAP2B, RAPGEF5, RAPH1, RARG, RARRES1, RASAL1, RASGEF1A, RASGRF1, RASGRP1, RASGRP2, RASGRP3, RASGRP4, RASL10A, RASL11A, RASL11B, RASSF2, RBBP9, RBFOX2, RBM15, RBM44, RBM4B, RBP1, RBP7, RCBTB2, RCSD1, RDX, REC8, RELT, REM2, REPS2, RFLNB, RFTN1, RFX3, RGCC, RGL1, RGL3, RGS1, RGS14, RGS16, RGS18, RGS19, RGS2, RHBDD2, RHBDL1, RHOBTB2, RIGI, RILPL1, RILPL2, RIOK3, RIPK2, RIPK3, RIPOR2, RMC1, RMDN2, RNASE1, RNASE6, RNF125, RNF128, RNF141, RNF144A, RNF170, RNF187, RNF19B, RNF207, RNLS, ROBO3, ROR1, RORA, RPGRIP1, RPH3A, RPL18A, RPL3, RPL9, RPS16, RPS18, RPS6, RPS6KA2, RPS6KA4, RPSA2, RRAD, RRAS, RRAS2, RRM2, RSAD2, RTKN, RTL5, RTN4RL2, RUMY2, RUMY3, RUMY4, S100A8, S100Z, S1PR3, SACK1D, SACK1G, SAE1, SAMD15, SAMD4A, SAMD9, SAMD9L, SAMHD1, SAMSN1, SAP25, SASH1, SASH3, SATB1, SAV1, SBNO2, SC5D, SCAMP4, SCAMP5, SCARF1, SCCPDH, SCG5, SCIN, SCML1, SDC1, SDC2, SDC3, SDC4, SDCBP2, SDHA, SDHD, SDK1, SDS, SDSL, SECTM1, SELENOP, SELL, SEMA3A, SEMA3C, SEMA3G, SEMA4F, SEMA6B, SEMG1, SENP7, SERF1B, SERPINA1, SERPINB2, SERPINB8, SERPINE1, SERPINF1, SERPING1, SFXN4, SFXN5, SGO1, SGPL1, SGSM2, SH2D4A, SH3KBP1, SH3PXD2B, SH3RF3, SHMT1, SHOX2, SHROOM4, SIDT1, SIGLEC1, SIGLEC14, SIGLEC16, SIRPD, SLAMF1, SLC11A1, SLC12A8, SLC16A2, SLC16A7, SLC17A7, SLC18B1, SLC19A1, SLC1A2, SLC20A1, SLC22A23, SLC24A3, SLC25A29, SLC25A3, SLC25A37, SLC25A5, SLC25A6, SLC26A2, SLC28A3, SLC29A4, SLC2A14, SLC2A3, SLC2A5, SLC2A6, SLC2A8, SLC2A9, SLC31A1, SLC35A5, SLC35B4, SLC35F2, SLC35F6, SLC36A1, SLC37A2, SLC38A1, SLC38A10, SLC38A6, SLC38A7, SLC40A1, SLC41A2, SLC44A1, SLC45A3, SLC46A1, SLC46A3, SLC4A11, SLC4A2, SLC5A3, SLC7A11, SLC8A1, SLC9A1, SLC9A5, SLC9A9, SLCO2B1, SLCO4A1, SLCO4C1, SLFN12, SLIT3, SMAD3, SMAD7, SMARCAD1, SMARCD3, SMC4, SMG9, SMIM10, SMOX, SMPD3, SMPDL3A, SMURF1, SNAI1, SNED1, SNRNP48, SNRPA1, SNX10, SNX24, SNX29, SOBP, SOCS1, SOCS2, SOCS3, SOCS7, SOD2, SORBS1, SORL1, SOX4, SPAG5, SPATA12, SPATA7, SPHK1, SPIDR, SPINK1, SPIRE2, SPOCD1, SPOCK1, SPON2, SPR, SPRED3, SPRY1, SPRY2, SPTBN2, SPTBN5, SPTLC3, SQLE, SRC, SRCIN1, SRD5A3, SRGAP1, SRGAP3, SRPRA, SRRM3, SSC5D, SSPN, ST3GAL4, ST8SIA4, STAB1, STAC, STAC3, STAP2, STARD13, STARD8, STAT1, STEAP1B, STEAP3, STIMATE, STIMATE-MUSTN1, STK17A, STK32B, STK32C, STK39, STN1, STOM, STRN3, STUM, STX11, STX1A, STX1B, STX2, SUCLG1, SUCNR1, SULF2, SULT1A1, SULT1A4, SULT1B1, SULT1C2, SUSD1, SUSD6, SYDE2, SYN1, SYNC, SYNE2, SYNE3, SYNGR1, SYNJ2, SYT11, TACSTD2, TAF1D, TAF6L, TAMALIN, TANC2, TBC1D10A, TBC1D10C, TBC1D16, TBC1D24, TBC1D30, TBC1D4, TBC1D8, TBCD, TBCK, TBL1X, TBX19, TBX21, TBX6, TBXAS1, TCAF2, TCF4, TCF7L2, TCN2, TCTA, TDRD9, TDRKH, TEAD2, TEAD3, TESC, TEX261, TFAP2A, TFDP1, TGFB2, TGFBI, TGFBR1, TGFBR2, TGFBR3L, TGM2, THAP8, THBS1, THBS2, THBS3, THOP1, TICAM2, TICRR, TIFA, TIMP1, TIMP3, TINCR, TIPE2, TJP1, TJP2, TKT, TLE1, TLE6, TLR3, TLR4, TLR5, TLR6, TLR7, TM2D2, TM4SF1, TM4SF19, TMCC3, TMEM106A, TMEM117, TMEM131L, TMEM132A, TMEM144, TMEM150A, TMEM154, TMEM158, TMEM170B, TMEM183A, TMEM236, TMEM26, TMEM266, TMEM268, TMEM37, TMEM38B, TMEM44, TMEM80, TMEM81, TMEM8B, TMEM97, TMIGD3, TMT1A, TMT1B, TNFAIP3, TNFAIP6, TNFRSF10A, TNFRSF10D, TNFRSF11A, TNFRSF18, TNFRSF8, TNFSF10, TNFSF12, TNFSF12-TNFSF13, TNFSF13, TNFSF13B, TNFSF8, TNFSF9, TNIK, TNIP1, TNIP3, TNNT1, TNS3, TOMM20, TOP2A, TOR1B, TOR2A, TP53I3, TP53INP2, TPD52, TPX2, TRABD2A, TRAF2, TRAF3IP2, TRAF4, TRAF5, TRAP1, TREM1, TREM2, TREML1, TREML2, TRHDE, TRIM14, TRIM2, TRIM21, TRIM25, TRIM32, TRIM45, TRIM58, TRIOBP, TRIP10, TROAP, TRPM2, TRPS1, TRPT1, TRPV6, TSC22D1, TSC22D3, TSEN54, TSKU, TSPAN12, TSPAN15, TSPAN3, TSPAN32, TSPAN33, TSPAN4, TSPYL2, TSPYL4, TTC39C, TTK, TTLL4, TUBA4A, TUBA8, TUBB2A, TUBB4A, TXK, TXNDC16, UAP1, UBASH3B, UBE2C, UBE2J1, UBE2S, UBE2T, UBTD2, UCHL1, UCK2, UCP2, UCP3, UFD1, UIMC1, ULK2, ULK3, UNC13A, UNC5B, UNC93B1, UPP1, UQCRH, UQCRHL, USP12, USP18, USP38, USP51, USP54, VANGL1, VAT1L, VCAM1, VDAC2, VDR, VENTX, VIPR1, VPS35L, VPS37C, VPS54, VSIG10L, VSIG4, VWA8, WARS1, WDFY1, WDR17, WDR25, WDR54, WDR62, WDR77, WEE1, WIPF3, WIPI1, WLS, WNK2, WNT11, WWP1, XAF1, XPNPEP2, XYLB, XYLT1, YOD1, YWHAB, ZBED1, ZBED3, ZBTB11, ZBTB42, ZBTB43, ZBTB8A, ZC2HC1A, ZC3H12A, ZC3H12D, ZCCHC7, ZDHHC1, ZDHHC14, ZDHHC2, ZDHHC9, ZFAND3, ZFHX3, ZFP14, ZFP36L2, ZFP41, ZFP92, ZFTA, ZIK1, ZMAT1, ZMYM4, ZNF117, ZNF124, ZNF143, ZNF185, ZNF22, ZNF267, ZNF268, ZNF277, ZNF280B, ZNF285, ZNF316, ZNF33A, ZNF33B, ZNF341, ZNF345, ZNF362, ZNF37A, ZNF395, ZNF418, ZNF428, ZNF449, ZNF469, ZNF470, ZNF480, ZNF501, ZNF512, ZNF512B, ZNF514, ZNF518B, ZNF521, ZNF528, ZNF549, ZNF552, ZNF559, ZNF577, ZNF600, ZNF606, ZNF611, ZNF613, ZNF618, ZNF684, ZNF69, ZNF692, ZNF697, ZNF70, ZNF703, ZNF704, ZNF75A, ZNF75D, ZNF763, ZNF789, ZNF792, ZNF804A, ZNF805, ZNF829, ZNF91, ZSCAN26, ZSWIM4
